Paper: PMC6427886
Gene lists read by software from the paper's tables and supplementary files (Rummagene). Names were converted to human gene symbols, whatever the organism studied; row order is not kept.

Column: 13023_2019_Article_1041.nxml--Genotype
Genes (24): ALDH7A1, ARSA, ATP1A3, C19orf12, CLN6, COL6A1, DNM1, EDA, ERCC5, FKTN, GAA, GLB1, MTM1, NAA10, NFKB2, POC1A, POLR1C, POMGNT1, PRRT2, RAB11B, SCN8A, SFTPC, SLC2A1, SLC6A1
